Paper: PMC12834988
Gene lists read by software from the paper's tables and supplementary files (Rummagene). Names were converted to human gene symbols, whatever the organism studied; row order is not kept.

Column: 41598_2025_Article_33220.nxml-Table_1-Gene
Genes (5): CCND1, MYC, SNAI1, TOP1, VIM
